Source: Rummagene, which extracts columns of genes from supplementary tables. Genes are given as human symbols even where the study used another organism, and not in the table's order.

Genes (26): KCNJ5, NR3C2, SMAD9, CYP11B1, HSD11B2, CYP17A1, CAV1, AGTR1, SARS2, AGT, PNMT, BMPR2, MTX2, CYP11B2, WNK1, SCNN1G, CPS1, KLHL3, NR3C1, CYP21A2, KCNK3, CUL3, SCNN1B, PTGIS, CACNA1H, WNK4
Column: AJMG-190-109-s001.docx-0-Gene_Symbol; AJMG-190-109-s001.docx-0-Ensembl_Id_GRch38
Caption: low evidence genes for extreme early‐onset hypertension and kidney tubulopathies, respectively, was applied (Tables **S1 and S2**)  Appendix S1: Supporting Information  Click here for additional data file

Genes (60): WNK4, SLC12A1, CLCNKA, EGF, WDR72, SLC12A3, SLC2A2, KLHL3, GNA11, UMOD, CLDN16, CUL3, FOXI1, GATM, FAH, XPR1, CA2, AP2S1, SLC34A1, KCNJ10, WNK1, CLDN10, VIPAS39, SLC34A3, SLC22A12, VPS33B, SCNN1A, HNF1B, GNAS, ABCG2, CLDN19, SARS2, SLC2A9, CYP24A1, CASR, REN, CTNS, SLC5A2, AQP2, KCNJ1, SCNN1G, ATP6V1B1, SLC4A1, CLCNKB, TRPM6, KCNA1, MAGED2, ATP6V0A4, SLC4A4, AVPR2, CLCN5, NHERF1, OCRL, EHHADH, SCNN1B, HNF4A, ATP1A1, FXYD2, BSND, NR3C2
Column: AJMG-190-109-s001.docx-1-Gene_Symbol; AJMG-190-109-s001.docx-1-Ensembl_Id_GRch38

Paper: PMC9314882
